Gene lists read by software from the paper's tables and supplementary files (Rummagene). Names were converted to human gene symbols, whatever the organism studied; row order is not kept.

Genes (34): MAP3K4 BAP1 SMARCA4 ERCC2 CD70 SMC1A SETD2 CDH1 STK11 PRKAR1A FGFR2 DHX9 GNA11 NF1 RBM10 MEN1 PBRM1 CASP8 CHD4 CSDE1 KMT2C EP300 MLH1 KMT2B JAK2 TRAF3 MET MAP3K1 CDK4 USP9X FGFR1 TAF1 MACF1 SMARCB1
Column: 41467_2024_55185_MOESM1_ESM.pdf-0-ATR

Genes (77): KIF14 ARAP1 WDR7 TCIRG1 HMX3 MAP4K1 RUSF1 MPC1 PSD4 HERC4 RHBDF2 KLHL5 TONSL MAPKAPK5 GPSM3 LGALS8 FAN1 ANXA7 EXO1 INTS1 ZFPL1 SGMS1 PMM1 RAD54L PSMG2 ERLIN2 PFKL SMIM20 TUBGCP6 MAPK12 NIFK LRRK1 MTCH2 PNLDC1 FIP1L1 BRI3BP CD58 RMDN1 FNTB HMGCR DENND11 ATP9B AHRR TBC1D2B NSL1 MYL5 ARFGEF2 PASK MYO5B SENP6 IFNGR2 EXOSC8 COMTD1 AIG1 PITPNB WWP2 TCP11L1 MAP3K8 AGPAT5 SP100 KLHL17 PRR14L HECTD3 DUS3L NUMA1 CDC25B NFKBIB PKP4 MACF1 DENND1C PIGS ZNF564 ATG9A SETX ZDHHC3 DEDD CLIP4
Column: 41467_2024_55185_MOESM3_ESM.xlsx-Supplementary_Data_1-Unnamed_3

Genes (52): USP9X DHX9 CASP8 MAP3K1 NF1 RB1 PTEN BAP1 NOTCH1 MAP3K4 MACF1 ATR SMARCB1 CDK4 ZBTB7B RBM10 CHD8 SMAD4 TAF1 SMARCA4 EP300 AKT1 MEN1 ERCC2 SETD2 ABL1 KMT2C FGFR2 FBXW7 ATM CDH1 CHD4 PBRM1 JAK2 PIK3R1 TRAF3 CSDE1 KMT2B TP53 MLH1 CD70 CIC FAT1 KMT2D FGFR1 GNA11 STK11 BCOR MET SMC1A LZTR1 PRKAR1A
Column: 41467_2024_55185_MOESM3_ESM.xlsx-Supplementary_Data_3-Unnamed_4

Genes (2162): SEPTIN2 EFTUD2 SYF2 CTDSP2 ATP2A3 CISD2 SLC8B1 BRF1 SNUPN LSM12 TASP1 MEGF9 PPM1D CENPK MRRF RASGRP4 RICTOR EIF4E TYW1B SORBS2 GSK3B SLC27A1 FER ADGRE2 DPP8 NMNAT1 DKKL1 IKZF3 RAD51 ITPR1 HACE1 INTS11 LEO1 DHX40 CASP8AP2 TOM1L1 HNRNPC UBE2D1 TFR2 AAR2 RUBCNL SIK3 ZNF710 IFT140 LDB3 AASDH GNAI3 NFYC PRMT9 CMTM4 ELMOD3 C8orf34 TRIM14 POLR3F CLMB SOAT1 PHACTR4 POLR2F ADAM10 BPGM ZNF26 DGLUCY FNBP4 RIPK1 NTRK1 CANX SDK2 TNRC18 ZNF718 FIBCD1 PIK3CB HERC2 TCEANC PTPRJ SPART DGKA ZNF93 PPHLN1 HDLBP ROCK1 ZNF84 FANCL SNX5 MAPK1 ANKRD37 CCHCR1 FDFT1 FBXO17 ACAP1 KLHL2 BIRC3 CHERP R3HDM1 MCUR1 MDM4 GRAMD2B RRAS2 ARHGEF18 PSMD11 ZNF200 ARL15 RHBDD2 ATF7IP SNX8 SMC1A PLCB4 SENP6 TNFSF10 TRAP1 EFCAB11 NSUN3 MEIS3 IQGAP3 CRCP SRBD1 ZUP1 SCN9A APPL1 RABGGTB PRKDC UBR2 CUL4A TBL1X RBM41 N4BP2L2 ITCH PRKD2 WDCP LNPK ATAD2B RFWD3 NOL10 ADAMTS18 INVS DNAJC10 TDRD9 TRAF3 ATP9A C5orf15 FHIP2A ELP6 PRKCI MTX2 MTMR3 DDX60L PHYKPL ABCF2 SMAD9 MKNK1 RABGAP1L ANAPC1 NAA10 TNFRSF11A PES1 RGPD2 TMEM63A SMIM14 WNK3 DOP1B PTPN6 TANGO6 STYXL1 DENND5B CACUL1 PDE7A ASAP1 LRRC1 TMEM106A NINL TWSG1 USP16 IPO11 DENND1B HERC6 CDK13 CAPN8 WDR76 ZC3H7A ZNF701 COG5 DUS2 FRY ZCCHC17 SPG21 UBOX5 SLC37A3 FBXO24 DPY30 POU6F2 CASR EHBP1L1 RARS1 RBM33 SIMC1 MARS1 ZMYM2 DYNC2I1 RCC1L CDS2 NAA25 ICE2 RDH13 RELA GARRE1 CLASP2 DNAJC21 PRCC PIAS1 LRRC37A PARP11 NCBP3 GALNT17 MED16 ODF2L UBE2K PITPNB PLVAP ADCY9 ZCCHC7 NSUN6 TNKS2 KCTD18 CRYBG1 CCDC150 TADA1 CNTNAP3B DHX57 SAMHD1 VAMP4 GALNT7 ABCA13 RPRD1A ZDHHC7 SWAP70 TXNRD2 ZNF567 GTPBP1 KMT5A KLRK1 CLUH RILPL1 DOCK11 AKAP6 FSTL5 SLC16A10 SRRD DOK5 AGO4 BICRA NCOA2 C4orf36 PACS1 MAGI1 MSH5 ZNF141 JMJD6 ZNF233 ZNF493 MZB1 SERF2 TTLL4 NEK4 SYN3 ACY1 ZNF83 MROH7 NCAN PRPSAP1 EYA3 TECTA TPST2 SNRPD3 SEPTIN6 GINS4 ZFYVE26 FXYD5 ATM XAGE2 NPAT ULK4 KLHL28 CTSB GNB5 UBE2F SH3BP4 DDX60 ZNF766 CCDC136 INTS8 ANKRD12 AOPEP NSD3 DDHD1 YWHAZ NCF1 ZFR SCAF4 B3GAT3 FBXL20 CCAR1 BIRC6 CFAP54 USP36 SLCO1A2 SPPL3 BCAP29 ANKRD13A PRKACB CNPY4 ARID4A CXorf38 B3GNT3 MED24 IFT38 SLC29A3 F2RL1 RASGRF2 METTL14 RNF34 ABCA7 RASA1 SYNGR4 PATL2 TRAPPC10 ATP6V1H GSTT2B MOCOS FBH1 VMP1 NOMO3 PTPN4 GK5 RAD52 UVRAG NPIPA1 ABTB2 EP400 MDN1 MCRIP1 VPS13A SCP2 RESF1 LRRC39 MBTD1 ROBO1 ARHGAP5 PEX11G TIPIN GNPTAB SYNE2 ZZZ3 SLC7A2 HS3ST3B1 PTPN12 DOCK9 METAP1D RPH3A SELENOP PTPRU ZNF566 ATP1A3 MAGED1 DZIP1L DPY19L4 LUZP1 NKIRAS1 DENND4A SKIC3 SLC7A5 ARFGEF2 CDA GIGYF2 MYO1G ZC3H14 XKR3 MYO1F SEC14L5 RAB3GAP2 PTPN13 NPEPPS PPP6R3 FYCO1 BAZ1B GM2A THAP12 SETX OTOA TMA7B RBM34 FCHO2 PTBP2 TOP2A KHDC4 FAM53B TRIP4 ABCF3 PMS2 TPD52L2 PRRC2C MCF2L2 TEC HACD3 FBXO16 METTL21A LYST PTPA PMVK GRHPR PDCD1 SEPHS1 MED13 CBFA2T3 FARP2 MAEA ALPL FNDC3A SMO GINS3 SLC44A2 TUBGCP5 OPA1 ODAD1 TNRC6B RIMKLB TAF1 JAML GRB2 DCAF17 SERINC3 ZMYM1 RBMS1 CRACDL AKT3 ILF3 FLT3 CCDC88A WAPL STX5 FAM53A SBF2 FIP1L1 MTHFD2L NIBAN3 SEC61A2 CTDNEP1 TBC1D13 CEP95 SNRNP35 NSUN7 DCTN6 MTF1 ITIH5 BCL2L13 SRPK1 TICRR ADAM17 DSCAML1 RASIP1 NGRN PLEKHA8 HPRT1 IRAG2 ZC3H6 SENP2 SLC12A4 HIPK2 NAA16 CKAP5 MPHOSPH10 SLA2 TRAPPC8 ACYP2 INPP1 SCARB2 PITHD1 SMDT1 HYCC2 UTP23 TTL IL6R PPP1R16A UTP20 CALB2 FKBP5 MTHFD1L SLC7A6 PHF20 CPEB3 TRMT13 RAB3C PRPF39 MCAT GART LMLN ZNF528 SOBP USP43 SYCP2L CHN2 PPP3CC OSBP USP22 RSL1D1 MARCHF2 GFPT2 RAB30 BNIP3 ABCC8 CES4A CD151 ARMC9 SLF2 MCC CFAP96 TCEA3 GMEB2 SPAG16 ZNF771 MPZL3 CRYZL1 OR10H1 SDCCAG8 DCAF6 PTP4A2 RAP1GAP2 DDX55 YEATS2 TRIM65 RBM6 CATSPERD PSMD12 BICD1 INSL3 UGCG CCDC148 SLC71A1 SMURF1 SNAPC3 C19orf12 ZNF717 HERC5 HARS1 CDK17 GXYLT2 SAV1 NLRP2 GAN SLIRP ZNF568 PEX6 JAK2 ACAD8 COL19A1 ANKRD16 DTD2 DAPK2 MAP2K4 TCF20 NPHP3 HBP1 TP53BP1 ZBTB26 FAM149B1 EXT1 GLS SANBR PCNX1 EHBP1 DCP2 ENDOV SLCO5A1 RGS3 TAB2 EIF4B PBDC1 SPIDR PPP1R8 HPS4 SNTB2 SEMA3C TBC1D12 TEAD2 S1PR5 MYH10 MINDY1 ANKLE2 ETFB PRTFDC1 USP39 MTM1 ORC4 AK9 DAAM1 OSBPL9 DNALI1 E2F4 ITPA MIS12 CDKL3 TYW5 ANKRD13B DOCK8 ABCC6 IFT81 MIEF1 CALY DNAJB4 SMIM36 BLK OAS3 ATG2B MCM9 H2AZ2 INTU VPS9D1 ABRAXAS1 GRIK5 UMAD1 PRORP TNFRSF10B PCBP3 GMIP MMD2 GMPR TOGARAM1 DERL1 R3HDM2 PTS WDR70 SELENOF NFATC2IP GDI2 KATNA1 SEPTIN1 F11 UBN2 RUFY2 TRRAP SSC5D SUSD1 MVP TPTEP2-CSNK1E ASXL1 VEZT CASP7 PKIA SGO1 SHLD1 DTD1 PIK3C2A ZNF69 ING5 ALG6 SEH1L SPTLC1 PALS1 CCM2 TES CLIP1 PADI4 SGIP1 SMARCAL1 RPP30 RILPL2 ANKDD1A PARD3 PSMB5 SPATA17 KCNAB3 ZBTB48 LAPTM4B TCF3 LMTK2 CTTNBP2 CLEC4A STK11 PCMTD1 TAF12 FDX1 MKRN1 MON2 RSF1 POLR1B RASSF3 PRKN USPL1 ATOSA KANSL2 PCNX2 SEC22B ULK2 C16orf95 ZCCHC10 WDFY4 TCERG1 PDE8A GGA2 PDCD6IP XPOT EML2 DNTTIP2 HMCN2 BPTF RBPJ RAB11FIP1 MASTL ZNF251 EPB41L4A TBL1Y DNAH3 ATAD3B PSMD14 LRRC37A3 DYSF ENOSF1 SEC14L4 RUFY3 NAMPT NF1 COL26A1 POLDIP3 EPHX1 HERC1 TTC7B TFB2M TMEM91 SKAP2 GOLGA4 SCML4 GBA1 STK31 CNNM1 CCDC180 FCSK SMARCA2 UIMC1 NBPF15 LIN54 RNF214 TBC1D25 GLRA3 STX6 ACSF3 KDM7A MEF2B POGZ AAK1 TBC1D9 CFAP161 GPAT3 TXNDC9 IQGAP1 ARFGEF1 BAIAP2 CYP2U1 CDC42BPA BTBD7 CEP85L PSME4 CDKAL1 SDHAF3 ZNF250 ADAMTS13 VPS33A MISP HERC4 SLC3A1 EMP2 MUC20 CNDP2 TMEM156 NEK9 MYH9 ZFY ITSN1 SFXN1 VAT1L SP140L ITGAM GPR107 PSEN1 GPATCH8 VWA3A CUL9 SLC35A1 MYO9B HMBOX1 ANKHD1 FKBP10 ARL2BP VEZF1 ANKRD26 NBEAL1 ZNF77 MAPDA PTK2 PGAM5 ARV1 NADK METTL2B PCBD2 NUBPL SLC17A5 ABCG2 TAOK1 ARL8B PTK2B ZNF502 ARHGAP17 NAAA ASAP3 TMEM116 ZNF100 DENND1A WRN ARHGAP31 EXOC6 DRC8 ANGEL2 CEP44 C2CD5 TGFBR3L CCDC124 TATDN2 NSMAF NSD1 SMAP2 KMT2C POLR3G SH2D3A FAM107B RSRC2 TET2 CABP5 GFOD2 SLC9D1 POLQ PASK ECT2L CPNE7 ITPR2 CBL NFIC DHX58 TBL2 NOL4L LRRC8C WHRN GGCX NARF EFHB CYTH2 XRCC1 CEP97 NLRC5 THADA BLTP3A ETFDH TAMALIN PRKRIP1 ANKRD31 HENMT1 DDX46 KDM2A RPGRIP1 MFAP3L NCOA3 SLC30A4 AMOT PIK3R6 RRN3 UBR5 STYX SMYD4 TDG PLEKHG6 ATAD5 CEP63 GIPC2 DRAM2 GSTO2 INPP5B APOH SLC25A6 MIPOL1 EIPR1 ATAD2 GPATCH1 PC RCC1 AP3M1 LEMD3 RNF213 PGCKA1 GNAL CYB5D2 TMEM209 SAMD12 RHBDL3 FANCE EIF2B3 SSU72 VPS35 SMURF2 ZNF445 BAZ1A TIAM2 NPHP1 KCNJ14 DDX50 TTC28 RMC1 GSTA4 RNGTT PBRM1 CCDC171 KLHDC3 MTRR PFKM LIPH SERINC5 RBL2 UCKL1 NDC1 CFAP36 LRGUK SPTBN4 DNAI4 PAAF1 SLC23A2 DENND1C TBC1D8 PDS5A RBP7 OCIAD1 SAMD3 VPS54 PWWP2A GTF2IRD2 IFT46 HACD2 ZNF841 SRGN RBM18 RAD17 PUM3 LANCL2 GSS STK3 STXBP5 TIMM9 PDCD6 SPAG9 IFT25 CCDC170 XPNPEP3 UBAP2 B3GALNT2 RMND1 GARNL3 ABCC1 CACNA2D3 SETD2 MGAT4A CHD1L PRDM10 MORC2 ZNF814 CHD5 RIMS2 SGMS1 FAM221A ZMYM5 ITGAL HINFP CCSAP RFK TAF8 KIAA0586 BORCS8 SULT6B1 RPS5 ZC3HAV1 CD83 PDXDC1 WDR4 SNRNP27 TECTB FAN1 OTULIN AP3D1 ZSCAN2 VRK1 DRC9 MCPH1 ARL5B FOXO1 RPS6KA5 MATR3 PIP5K1C CREBBP PLEK2 HAUS6 TSPAN18 RAD51C CUL4B QPRT WASHC1 SNX27 ARMC8 SAMD8 TAF2 MIA3 TBC1D23 MEF2A SMIM13 IBTK LYN LSM7 VAV2 KDM6A COL6A2 SSBP2 ZFAND6 DIDO1 PDSS2 MRTFA TAF4B NLRC3 POLR3E DDAH1 RECK WAC SPECC1L ENO4 XXYLT1 CNOT1 C1orf52 COQ2 SLC25A17 FAM178B ADAMTS7 ARPC1A DELE1 MMP25 TMEM192 SYDE2 ALG8 GIT2 RRP12 LARS2 USP33 APLP1 MSH3 UEVLD ZNF510 UQCC1 SIX4 AGTPBP1 CDK19 OGDH C10orf88 HEATR5A PRKX BCKDHA PARN IQSEC1 ETF1 POLR2B SREBF2 UTRN METTL15 ABCG5 SLAIN2 FNTA COPS8 HAUS3 UBE2D2 XPO5 TNRC6C DNAAF9 ACSF2 RPL7L1 BCORL1 PCM1 ABLIM2 CELF1 CPS1 PIK3R3 MRNIP OSBPL1A RAD54B SLC7A11 CAB39L NAV2 IL13RA1 ITFG2 MESD PEX11A FER1L5 ZNF20 IGFLR1 ARIH1 STRBP XPO1 COL15A1 SETDB2 SNTA1 PTPRH VPS72 SLC25A33 FBXL7 DIP2A AP3B1 SLC25A13 ZFP28 TSEN34 CENPI ANKRD55 TPX2 TM9SF2 ZNF146 PSMC6 ZNF468 SLC16A5 ATN1 SPRYD7 STK36 B4GALT4 ZNF34 CDCA7 ANKRD42 PIBF1 CCDC30 BLM ZNF320 SNX31 MAEL ANKAR ANKRD29 CENPS ILDR1 IL6ST RBBP8 CDK7 NUP43 PIK3C3 UBTD1 RPL36A RAP1B ZNF496 TFE3 LIG3 PEAK1 PRAG1 ASH1L FAM156B GNG7 S100PBP GTPBP10 CYTH1 MED17 CNST REEP2 PTPRA MACO1 ZDHHC1 RDH5 GFI1 RERE ADA2 ZNF43 TMEM181 FNTB SLC25A40 ZBTB2 TBC1D31 KIF27 RYR1 MAP4K3 NARS2 VGLL4 ABHD17B CC2D2A NFU1 TMEM268 CNTN6 KANSL3 FBXO28 LOC400499 TTI1 DHX15 SLC38A11 L2HGDH BNIP2 IFI16 FAF2 CDC42 FAIM ZNF8 ZNF461 SCAP BFAR MND1 PPP4R3B ATAD3A AFTPH VRK3 PTPN23 BCOR IFT74 DNM1L E2F8 VPS50 FAM13C SMKR1 SDSL ZNF292 TCFL5 RBAK FNIP1 NMI KRABD4 ATXN2L TNPO1 FXR1 CYB5R4 DDX10 SLC27A2 ABL2 RALGAPA1 NEIL1 TRIM37 BTAF1 SP4 KIF13A APOBEC3C CNOT6 AAMDC FRYL CENATAC ZNF462 IRAG1 ZNF587 SOD2 AHRR ZC3H11A ETV7 KIAA1958 PARG CCDC141 GCM1 PKNOX1 POLA2 PHF8 CACNA1A EXOSC10 YPEL1 CDH8 LPCAT3 ZFYVE28 ELMO1 ITGAX MTO1 GOLM2 NEBL HUWE1 ABCD3 VPS35L TMEM68 TINCR TTC19 BTBD9 COP1 TSLIG1 DOP1A CATSPERG CA6 ERGIC2 ERC1 SMG6 ZNF846 RC3H1 GNLY TRIB3 RDX DNAJC7 STAT3 PLCG2 ZNF626 KIRREL3 ACTMAP AGPS TOMM7 LMTK3 FGF2 COMMD7 C1orf159 P2RX4 CPSF7 CNOT10 SYAP1 CSRNP2 FAM222B UBE2W SOAT2 ITFG1 EEF1A1 ALDH18A1 TMEM245 NCOA7 HPSE REEP3 FARS2 SON NDE1 NLRP12 GOLGA1 MICU3 S100A13 TJP3 STK4 SEC23B SLX4IP TMEM39A TMTC2 ZFP82 EIF3J KIF11 IL17RC AP1G1 LIG1 OAT RAB1A TBC1D1 RBM10 GALNT14 PRKCSH KCNQ5 SNX10 PKIG BICRAL PCNT ERBB2 VPS13B GTF2E2 TSPAN9 GAK AFG1L STOX1 MFSD8 PDCD11 MLH1 ATE1 GRK4 GPR158 OSBPL10 TNS4 SMARCD2 SGK2 ERBB3 WDR7 BCO1 RAI14 TMEM272 USP7 TRPM7 PPP3CA RO60 MAP4K4 FASTKD1 SPG11 SLC30A6 CTPS2 CHFR ADAM23 NRF1 DYDC1 MINDY2 FGD4 LCOR FOXN3 ADGRL2 WSB1 TLE1 POLK GTF2IRD1 RAB5IF TECPR2 CCDC181 APOO CCT5 PTGR2 IGF2BP2 KIRREL2 ATG14 METTL27 ZNF816 POLD3 NUP205 TMPO ZDHHC2 GTF3C1 SNRNP40 CAMK4 POLG2 IGF1R TMEM132A DNAJB6 PRRC2B GPCPD1 BRIP1 AGO3 EIF3A MYO1E CCDC57 IL12RB1 WASHC2A RB1CC1 PRSS53 AFG3L2 NFAT5 PRLR SLC25A30 UBE2V2 IQCK NAA15 UBE2L6 AKAP10 TK2 DFFB VPS53 RB1 PTPN22 ENAH ALDH16A1 RIC1 USP15 NUP214 ZNF708 CLDN12 DCHS1 CCNB2 MRPS10 FAM193A EPSTI1 UTP6 CDNF ARHGAP26 DNAJC13 HIBCH FBXO22 TRIM4 UBXN7 ZNF280D CEP57L1 SCAPER FMNL2 TCIRG1 KIAA1143 PIGX PPWD1 WASF2 CLTB TBC1D16 SRSF7 SMAD1 ZNF75A SEC24A ARMH3 CARMIL1 STX7 ZNF667 LRP1B ZNF518A DYNLT2B GTF2H3 SEMA5B TMEM154 LCA5L MAGT1 SMG1 KCMF1 GID4 SEC22A ZNF417 POU6F1 FAM228B SLC35A3 FOCAD ZNF500 LRRC28 NIPBL IMMP2L KTN1 HOOK2 ATP11B NPC1 RNF144B WTAP IGFL2 GTF2I ERCC3 MEAK7 ZFYVE27 PDLIM5 TMC2 RAB3GAP1 GSPT1 MOB1B OGG1 VPS45 G3BP1 JKAMP GTF2IRD2B TSEN2 CARS1 PSMB2 PHF7 MCOLN2 POLR3GL UBQLN1 R3HDM4 DNAH1 BCLAF3 STRADB CHD1 RBAK-RBAKDN LPAR3 KNL1 LRBA UPF3A ZNF621 RINT1 ZMYND8 BBX WDR62 MEI1 MRPS18B GPN1 BANK1 LATS1 ARID4B TRMT2B SLC7A1 STAM2 CES3 PLD2 ZNF157 ENY2 LIX1L TYW1 TMEM165 HSP90AA1 CEP250 VPS8 ZNF790 COG7 NUP107 TAB3 GUF1 CUL2 DCLRE1C STAG1 GATAD2B SPTLC2 NUDT4 CAMK1D PROS1 FRMD4B VSIG10L CROCC GFM2 ERCC8 ZNF12 MMS19 ZNF268 CPEB2 AMD1 LRSAM1 ITGB3BP ZGRF1 KIF24 PDK1 SLC39A10 CPVL CTNS TIGAR USP53 ARID2 IFT22 WHAMM LNPEP CARM1 ADK MTHFS UGT3A1 GRAMD1A CDC73 METAP2 ZNF337 THOC2 RIOK1 SLC45A1 SPTSSA PLEKHA5 PTPN2 NDUFC1 YWHAG ANKIB1 SGK1 SLC6A16 FMN2 EFHC1 CHAF1B KDM4C KLHL36 PSMG3 USP45 NME5 ICOS SYNE1 MMS22L ATP8B2 ZNF362 MPL PPIL3 EML4 WDR73 NDUFAF8 PIGL NSD2 SPICE1 ZNF839 DNMT1 ZBTB8A CCT6A MCM7 GOLGA3 FAM13B GSR CENPN TM2D1 CCDC66 SRP54 CSNK1D DDX59 CEP76 CHD9 MFSD11 AKAP13 YES1 NUF2 SPIN1 VPS36 CDRT4 DAGLB RABGAP1 CUX1 RARS2 SNRPG CNOT11 APPL2 CRLF3 PUM1 MVK LRCH3 SLC35F6 SLC44A4 EHHADH TULP3 DIAPH1 DENND6A BCAS3 PPP1R14C TBPL1 BOD1L1 UBXN2A MOSPD1 CCDC7 PKHD1L1 SLC47A1 CHEK2 AUTS2 FXR2 KDM5D POLR3A TFCP2 TENT4B MIB1 SNX29 SPNS3 GNPNAT1 COQ8B EFCAB5 RNF216 HTT MTIF2 ATXN2 DHDDS TMEM41B MYNN TXNDC11 NCR1 ASXL2 KIAA0513 CYB5R5 TTLL10 ZNF592 UBXN6 SLC20A2 ARHGEF1 ACOT6 CABIN1 SNX3 APOBEC3H PHF12 LHFPL3 CHUK PMM2 PLSCR1 ARHGAP19 NAP1L4 RLF SPATA12 CCDC174 STK38 MPHOSPH9 LRP2BP TMEM254 TMEM120B PHKB SPEF2 CERS6 MYOM1 SCYL2 SCFD2 BLTP1 SNX4 TBC1D2B ZRSR2 CD46 ARHGAP27 PLEKHF2 NRG3 TTLL6 TRIM33 PRIM2 BRCA1 SFT2D1 DNM1 FBXO42 TMA16 FAM50A OXNAD1 PAK2 USP34 RTEL1 ARFGAP3 PKD1 KPNA4 SHMT1 NSMCE2 DPYD POLE2 TM7SF3 SLC52A1 PLXDC1 ZC3HC1 TENT5D CNTLN ZNF443 EPCAM ZBTB25 BMPR2 NDUFC2 SEC61A1 PROM2 SUZ12 SENP8 CXCR1 SPAST TRAM2 SNRPD2 SKAP1 FAHD2B PUS1 RFC1 NIBAN1 SLC4A5 TARS3 RSRC1 IMPACT ABCA5 RHOH FANCA IST1 UBASH3B ZNF682 RALGPS2 RPS6KA1 ANXA5 ATP6V0E1 KXD1 DOCK5 RBM28 ZNF23 AGMO SBF1 NUP153 SOX5 POMZP3 AP1S3 ZNF331 MTFMT PPIP5K1 KLHL24 MKLN1 CENPE MAPT APBA3 CREM PITPNM2 PATJ DESI2 SPIRE1 CC2D2B CCL17 ESYT2 CUL5 EEIG1 MUC16 KPNA6 BECN1 TMEM87B MTMR14 ZNF284 ZNF713 IKBKB BTRC VPS39 BRDT ZNF90 GVQW3 PSMD9 ZNF225 NDC80 BRME1 IRAK2 ZNF114 PTGER3 UPF2 UTY CDK4 NCOR1 HEATR5B ITGAV ZFP91 BRAP AFF4 ADAM32 SUOX DHX33 TMEM50B ANKRD13D LARP7 ZYG11B SUCLG2 BRWD3 NOS1 ATP10D SEC63 NUDT9 ZNF573 UGGT1 NFE2L2 KDM5B PRDX3 TMED8 THAP2 ADD1 LRRK2 DOCK3 HSD17B12 ZBTB43 NEK5 CDK14 DHTKD1 SFXN2 PSD3 UBE2E2 SKIL RPS6KA3 ADAM15 IPO5 YIPF6 OASL SMARCC1 TBP P3H4 PBX4 CD300LF C9orf85 DPM1 ARHGAP21 TBK1 PATL1 HELLS HIF3A ZNF609 SARS2 TERB1 ZNF808 LYPLA1 SETDB1 PCSK4 CAMTA1 PSPH LRRC43 ASCC1 LRRK1 UBTD2 SRC COL25A1 C11orf16 DOCK6 RAC1 TLR5 TMPRSS7 KIF9 TTC7A MTBP SRCAP TMEM87A UNC79 SETD1A MTFR1 PKN2 DRAM1 SIN3A RNF40 HECTD1 MAP4K5 METTL4 MTHFD2 IARS2 DTYMK GPLD1 FAM114A1 AQR ARSD ZNF33B ZNF276 VMA21 RPL35A USP32 NDUFAF5 SWT1 SFI1 CUL1 ARHGAP18 TRIM38 SIPA1L1 SUPT6H RTCA JMJD1C RNF19A TJP1 ATP5MC2 LPP TUBGCP4 SYMPK PARVB ARPC2 QSER1 MGME1 ZFAND3 SLF1 ABCF1 URI1 RRM1 TMEM67 GABPB2 TYK2 CAP2 AKR1E2 RASAL2 STAP2 ZNF138 DEPDC5 NCKAP1L SHE SREK1IP1 CACHD1 ATR DENND2C ACAT1 BPIFA2 TLN2 RNF114 STK33 EP300 UBE3C COIL DOCK7 SUSD6 ELP4 AGMAT BMP2K SLC12A8 LAMTOR4 HEXB LARP1B LMO2 LZTFL1 WWC2 ANO10 WDR43 SRPK2 STARD10 ORC3 POLH SCIMP EIF4G3 FLOT1 CA5B RPS16 PGK1 PHC3 USP48 SS18 LONP2 ZBTB8B RALGAPA2 STAU1 KANTR SYNE3 ERMARD SLC20A1 PAGR1 VNN2 RPIA C8orf76 ACER3 CCDC125 PI16 ST7L NUP155 DCDC2 CHD8 C5orf47 ZNF880 SRP68 PMPCB SSB ABHD18 PJA2 ST13 KATNIP CDK12 ANP32E PDE4B TGS1 ZNF600 SERPINI2 DHX34 BMP8A CCNB1IP1 COL5A3 TRIM2 RPF2 NOD2 KCNK18 CORO7 TLE2 WDR89 HECTD4 POLE BEND6 UBR1 LNX1 NABP1 PML VIRMA PCSK7 TTLL11 FAM184A RMDN1 SNX14 THEM6 PRIMPOL GEMIN5 MTMR7 PAFAH1B1 RSU1 PIP5K1A CEP68 PFN2 ACACB INPP5K ZNF738 KYAT1 CHCHD2 MELTF PARP2 TRAPPC9 MZT1 NAT10 HAUS1 NFS1 CCDC138 ESR2 SLC35E4 ENTR1 NOM1 CTSZ ACOT9 INTS15 UPRT RNPS1 NQO2 KMT2E ZNF639 PHYHD1 POLB NCR3LG1 CSPP1 RTF1 FAM151B MAN2B1 MELK CMC1 KLHL27 RNF215 TMEM130 FAF1 KATNBL1 STAG3 CSAD DMGDH CLINT1 KNTC1 MAPK6 RHOT1 CHID1 NRBP1 MAST4 PSMC4 GGT5 SELENOT ZNF865 AGAP4 RWDD4 MYO1D MPPE1 SYK DEK NSMCE4A CELSR2 TAS1R1 FERMT1 UBE2D4
Column: 41467_2024_55185_MOESM3_ESM.xlsx-Supplementary_Data_4-Unnamed_3

Paper: PMC11718197
